Paper: PMC9709762
Gene lists read by software from the paper's tables and supplementary files (Rummagene). Names were converted to human gene symbols, whatever the organism studied; row order is not kept.

Column: 42235_2022_298_MOESM1_ESM.docx-1-Symbol
Caption: Supplementary file1 (DOCX 2639 kb)
Genes (7): F8, F7, ATP5PF, F9, F5, F3, F2

Column: 42235_2022_298_MOESM1_ESM.docx-3-Function; 42235_2022_298_MOESM1_ESM.docx-4-Function; 42235_2022_298_MOESM1_ESM.docx-5-Function; 42235_2022_298_MOESM1_ESM.docx-6-Function
Caption: Supplementary file1 (DOCX 2639 kb)
Genes (10): ATP5PF, F5, F12, F10, F8, F9, F3, F11, F2, F7
